Gene lists read by software from the paper's tables and supplementary files (Rummagene). Names were converted to human gene symbols, whatever the organism studied; row order is not kept.

Genes (1146): AARD ABCG1 ABCG4 ACAD11 ACBD5 ACOT9 ACTL9 ADAM22 ADCY10 ADGRG1 ADGRG7 ADGRL1 ADGRL2 ADH1B ADIPOR2 ADISSP ADRA1A ADRB1 AFAP1 AFF2 AFMID AGER AGO3 AGTR1 AHDC1 AHI1 AIFM3 AK8 AKAP3 AKAP5 AKAP6 AKNA ALDH16A1 ALG10 ALG11 ALG12 ALK ALPG AMIGO1 AMIGO2 AMIGO3 AMPH ANGPTL1 ANGPTL7 ANKHD1 ANKMY1 ANXA9 AOAH AOC1 AP1G1 AP4E1 AP4M1 AP5B1 AP5M1 AP5S1 APLNR APOBEC2 APOBEC3A APOBEC3F APOE APOL2 APP AQP8 ARFGEF1 ARFGEF2 ARG1 ARHGAP12 ARNT2 ARSA ASB15 ASCL1 ASIC2 ASIC3 ATL1 ATP2B2 ATP2B4 ATP6V0E1 ATP6V0E2 ATP7A ATXN7 B3GALT5 B3GAT1 B3GNT7 BACE2 BAIAP3 BCAT2 BCDIN3D BCL11A BDKRB1 BDNF BEAN1 BET1L BIN1 BLMH BLOC1S2 BLVRA BMF BOLL BPI BPIFA1 BRD9 BSND BTN2A1 BTN3A2 C11orf16 C18orf32 C1QB C1QTNF6 C1orf116 C1orf122 C1orf94 C6orf15 C6orf47 C6orf62 C6orf89 CA4 CA8 CABP5 CABYR CACNA1A CACNA1S CACNA2D3 CACNB4 CACNG2 CACNG3 CADPS2 CALN1 CAMK1 CAMK2A CAMK2B CAMK2D CAMK2G CAMK2N1 CAMK4 CAPN11 CATSPERH CBARP CBR4 CCDC124 CCDC138 CCDC141 CCDC157 CCDC181 CCDC197 CCDC83 CCIN CCL17 CCL3L3 CCNK CCRL2 CD164L2 CD22 CD80 CDC50B CDH10 CDH18 CDH19 CDH7 CDK5RAP1 CDR2L CELA3B CELF1 CELF4 CELF5 CELSR1 CEMP1 CENPI CENPM CENPN CENPO CENPP CENPQ CEP104 CERS4 CERS6 CFAP91 CHAC1 CHAT CHCHD7 CHRM4 CHRM5 CHRNB1 CHST9 CLDN11 CLDN23 CLDN7 CLEC12A CLEC12B CLEC19A CLEC2B CLEC4F CLGN CLIC6 CLMB CLPS CLSTN3 CLYBL CMTR1 CNNM1 CNOT3 CNPY4 CNR1 CNST CNTN2 CNTN4 CNTNAP1 CNTNAP2 CNTNAP3 CNTNAP4 COA1 COA6 COL9A1 COL9A3 COLGALT1 COMP COPRS CORO6 COX6A2 COXFA4L2 COXFA4L3 CPE CPLX1 CPNE6 CPOX CR1L CRB1 CRHR2 CRIP1 CRIPT CRLF3 CRYBB3 CSMD2 CST5 CSTPP1 CTTNBP2 CXCL3 CXCR1 CXCR6 CXorf51A CXorf51B CYP27A1 CYP2C8 CYP39A1 CYP3A5 CYP4A11 CYP51A1 CYTH3 DAGLA DAZ2 DAZ4 DCBLD2 DCSTAMP DCT DDX52 DEDD DEDD2 DEFA3 DEFB132 DEGS1 DENND10 DGKH DGKZ DHRS11 DHRS7 DHX29 DIO3 DIP2C DKKL1 DLAT DLG2 DLG3 DLG4 DLGAP1 DLGAP2 DLGAP3 DLX2 DLX5 DMPK DMRTB1 DMXL1 DNAJC27 DNAJC5B DND1 DNER DOC2A DOC2B DPEP2 DRC10 DRD2 DRD5 DSCAML1 DUS1L DYRK3 DZANK1 EAPP EBPL ECSIT EDEM3 EDNRB EEA1 EEF1A2 EEF1AKMT1 EFNB2 EIF2B1 EIF4E EIF4E1B EIF4E3 ELAVL2 ELAVL3 ELAVL4 ELOVL2 ELOVL3 ELOVL6 ELOVL7 ELP5 EMC9 EMG1 EMX2 ENO2 ENTPD8 ENTREP3 EPHA10 EPHA4 EPHA8 EPHB4 ERICH1 ERVFRD-1 ESRP1 ESRP2 EVI2A EVX2 EXOC3L2 FAM135A FAM163A FAM168A FAM171A2 FAM180B FAM222B FAM81A FAM8A1 FAM9A FAR1 FARSB FASTKD5 FAT4 FCN3 FCSK FDXACB1 FFAR1 FGF13 FIBCD1 FIRRM FITM2 FLRT2 FNDC4 FNDC5 FOLR1 FOXE1 FOXL1 FOXP4 FRMD3 FRMD7 FSHB FUT3 FZD2 FZD4 GABBR2 GABRA1 GABRA3 GABRA4 GABRB2 GABRG2 GAD1 GAD2 GADD45G GAL3ST1 GALE GALR2 GAP43 GAREM2 GCDH GCM2 GCNT1 GCNT2 GCNT3 GCSAM GDNF GGA1 GGA2 GGPS1 GIPC1 GIPC3 GJA3 GJC3 GLA GLIPR1L2 GLIS2 GLRA1 GMDS GNAT3 GNLY GNRHR GOLGA6L10 GOLM2 GOSR1 GPATCH8 GPD2 GPHA2 GPR161 GPR17 GPR26 GPR61 GPR63 GPRC5B GRAMD2B GRIA1 GRIA2 GRIA4 GRID2IP GRIK1 GRIK3 GRIN1 GRIN2A GRIN2B GRIN2C GRIN2D GRIN3A GRIN3B GRINA GRIP1 GRM1 GRM2 GRM3 GRM5 GSDMA GSK3B GSTA2 GSTM5 GSX1 GTF2A1L GUCA1C GYG2 GYS2 HAPSTR1 HAS1 HAS2 HAS3 HBM HCN1 HCN2 HCN4 HCRTR1 HDDC3 HDIP1 HGD HID1 HILPDA HINT2 HK2 HLA-DRB5 HLX HMX3 HNRNPAB HOMER1 HOMER3 HOXC13 HPCAL1 HSCB HSD17B12 HSFY1 HSFY2 HSPA12A HSPA1L HTR1D HTR2A HTR2B HTR2C HTRA4 HYAL3 IDH3B IFIT3 IFIT5 IFITM10 IFNA4 IL12B IL13 IL13RA1 IL17RB IL18 IL1RAPL1 IL20RB IL4 IL9 INA INHBE INTS13 IRX5 ITIH3 ITPKC ITPR1 ITPR2 JAKMIP2 JCHAIN KALRN KATNIP KCNA1 KCNA10 KCNA2 KCNA3 KCNA4 KCNB1 KCNB2 KCNC1 KCNE5 KCNF1 KCNG1 KCNG2 KCNG3 KCNG4 KCNH5 KCNJ12 KCNJ16 KCNJ18 KCNJ3 KCNJ4 KCNJ5 KCNJ8 KCNJ9 KCNMB4 KCNQ2 KCNQ3 KCNQ4 KCNQ5 KCNRG KCNS3 KCNV1 KCNV2 KDELR1 KHDRBS2 KIAA0319 KIAA0319L KIF21A KIF24 KIF26B KIRREL1 KIRREL3 KLF17 KLF7 KLHDC7B KLHL24 KNOP1 KRT37 KRTAP19-1 KRTAP19-3 KRTAP19-5 KRTAP8-1 KYAT1 LACC1 LCAT LDB3 LEUTX LGALS9C LGI1 LHFPL3 LILRB3 LMAN2L LMBRD1 LMTK1 LMTK2 LMX1B LONP1 LPIN2 LRIG1 LRP2BP LRRC4B LRRC61 LRRC8A LRRC8B LRRC8C LRRC8D LRRTM2 LRTM1 LTK LY86 LYG1 LYSMD2 M1AP MAG MAGED1 MAGI1 MAGI2 MAGI3 MAJIN MAK16 MAMSTR MAP1A MAP2 MAPK12 MAPK1IP1L MARCHF8 MARCHF9 MASP2 MAST1 MBD6 MBLAC1 MBNL2 MBNL3 MCFD2 MCIDAS MEF2C MEPCE MFAP2 MFAP4 MFAP5 MFSD1 MGAT3 MICU1 MIER2 MIER3 MILR1 MLC1 MLPH MMP24 MOG MPC1 MRPL17 MRPL53 MRPL54 MRPS33 MS4A12 MS4A7 MTERF2 MTMR12 MYRIP NAA80 NACA2 NAGPA NANOG NANOGP8 NANOS1 NAP1L5 NAPA NAPB NAT9 NCALD NCAM2 NCAN NDP NDUFB6 NDUFS7 NECAB1 NEFH NEFL NEFM NEK5 NELL2 NES NEUROD2 NEUROG2 NFAM1 NFS1 NGFR NIPSNAP1 NKAIN4 NKX1-2 NLGN1 NLGN3 NLGN4X NLRP4 NLRP6 NMBR NMT1 NOAZFP NOC3L NOCT NOL10 NOP14 NOS1 NOS1AP NOTUM NPFFR1 NPL NQO2 NRCAM NRGN NRN1L NRSN2 NRXN1 NRXN2 NRXN3 NSA2 NSG2 NT5DC3 NTF3 NTF4 NTRK1 NTRK2 NTRK3 NTS NTSR1 NUBP1 NUDCD1 NUDT12 NUP35 NUP62CL NUS1 NUTM2B NUTM2F NXPE3 NXPH1 NXPH2 OC90 ODAM OMG OPRD1 OR10G4 OR1B1 OR1D2 OR2AG1 OR3A1 OR4F16 OR4F29 OR4F3 OR5AS1 ORM2 OSBPL8 OTP OTX2 OXA1L OXER1 OXNAD1 P2RY13 PABPC5 PAGE1 PARP15 PAX6 PCBP4 PCDH18 PCDH9 PCMTD1 PCNX2 PCYT1A PDCL2 PDE4A PDE4D PDE8A PDXP PDZD4 PDZRN3 PEX5L PGLS PHC3 PHEX PHOSPHO1 PIANP PIERCE2 PIGF PIK3IP1 PIKFYVE PIP4K2C PKIG PKLR PLA2G2E PLA2G2F PLCB1 PLCB4 PLEKHG6 PLIN5 PLK2 PLP1 PLXNA4 PLXNC1 PMVK PNMA3 PNPLA3 PON2 POU2AF1 POU5F2 POU6F1 PPBP PPP1R1B PPP1R1C PPP1R3E PPP1R3G PPP1R9A PPP3CA PPP3CB PPT1 PRB2 PRKACB PRKCE PRKCG PRKRA PRPSAP1 PRR13 PRR20A PRR20B PRR20C PRR20D PRR20E PRR30 PRR32 PRR7 PRRT1 PSD PSD3 PSG11 PSG4 PSKH1 PSORS1C1 PSRC1 PTAFR PTGER2 PTK7 PTP4A2 PTPN5 PTPRE PTTG2 PUDP QKI QTRT2 RAB23 RAB5IF RAD54L RAI2 RAPGEF4 RAPGEF5 RASA2 RASGRP3 RBFOX1 RBFOX2 RBM22 RBM24 RBM42 RBM46 RBM47 RBMX2 RBPMS RBPMS2 RCC1L RDH5 REDIC1 RERE RETREG1 RGS1 RGS8 RHBDL2 RHCG RHOXF1 RHOXF2 RIOX2 RLN3 RMC1 RNASE12 RNASE2 RNF126 RNF138 RNF32 RNF44 ROPN1L ROR2 RPF2 RPH3A RPS6 RPS6KA6 RRP15 RSKR RTL4 RUMY4 RUNDC3A RXFP1 RXYLT1 RYK RYR1 S100A5 S1PR2 S1PR3 S1PR4 SAG SAMD11 SASS6 SCAMP2 SCGB2A2 SCGN SCN1B SCN2A SCN4A SCOC SCRG1 SEC11C SECISBP2 SELENOV SEMA4B SEMA4C SEPTIN10 SERF2 SEZ6L2 SGMS2 SHISA4 SIGIRR SIGMAR1 SIRPB1 SIX1 SIX2 SIX4 SKA1 SKA2 SLAMF8 SLC10A2 SLC10A4 SLC12A9 SLC14A1 SLC14A2 SLC16A2 SLC16A9 SLC19A1 SLC19A2 SLC1A2 SLC22A1 SLC22A14 SLC22A2 SLC25A27 SLC25A36 SLC25A51 SLC26A5 SLC30A4 SLC30A6 SLC34A3 SLC36A1 SLC38A11 SLC38A4 SLC38A6 SLC45A1 SLC48A1 SLC4A10 SLC51A SLC66A2 SLC6A13 SLC6A15 SLC9A7 SMAP1 SMAP2 SMCO1 SMIM5 SMR3A SNAP23 SNAP25 SNAP29 SNRPC SNX19 SNX30 SOBP SORCS1 SORT1 SOX14 SOX15 SOX4 SPARCL1 SPAST SPATA31A7 SPATA33 SPATA6 SPC25 SPDEF SPDYC SPMIP9 SPNS3 SPRYD7 SPTBN4 SSTR1 SSTR2 ST3GAL1 STC2 STEAP1B STRBP STX16 STX1A STX1B STX2 STX4 STXBP1 STXBP5 STXBP5L STXBP6 SV2B SV2C SYN2 SYN3 SYNCRIP SYNGAP1 SYNGR4 SYT1 SYT13 SYT3 SYT4 SYT5 SYT7 SYT9 SYTL3 SYTL5 TAAR9 TAC3 TAMALIN TANC1 TARBP1 TASP1 TBCE TBPL2 TBR1 TBX15 TBX18 TBX3 TBX6 TCIRG1 TEAD3 TEDC1 TEF TEX13B TFF2 TFG TIAL1 TIE1 TIGAR TIGD5 TIMM10 TIMM29 TIMM9 TMBIM1 TMBIM4 TMC4 TMC5 TMC6 TMCO5A TMED8 TMEM101 TMEM106B TMEM134 TMEM182 TMEM183A TMEM205 TMEM39B TMEM45B TMEM50A TMEM91 TMEM92 TMTC3 TMX4 TNFRSF8 TNK1 TNNI3 TOX2 TP53I11 TP53I3 TPPP TPRX1 TRAK2 TREX2 TRH TRPC1 TRPC3 TRPC4 TRPC5 TRPM5 TRPM8 TRPV1 TRPV2 TRPV3 TSPAN12 TSPAN8 TSPOAP1 TSPYL6 TST TTBK1 TTLL6 TXNDC2 UBE3D UBP1 UCN2 UNC13B UNC13D UPK1A UPK1B UPRT UQCC1 UROS USE1 USP12 USP46 VAC14 VAMP2 VAMP8 VARS1 VAT1L VCF1 VENTX VHLL VNN2 VPREB1 VPREB3 VPS37C VWA1 WAC WDR20 WFDC3 WLS WNT2 WNT3A WNT5A WNT7A XK YIF1A YKT6 YME1L1 YTHDF1 ZAR1 ZBED3 ZBED8L ZBTB32 ZC3H10 ZCCHC14 ZCCHC9 ZDHHC22 ZDHHC23 ZDHHC4 ZMAT4 ZNF174 ZNF208 ZNF226 ZNF233 ZNF282 ZNF333 ZNF346 ZNF385C ZNF430 ZNF441 ZNF488 ZNF556 ZNF608 ZNF683 ZNF710 ZNF740 ZNF836 ZNRF3 ZSCAN31 ZSWIM8 ZYX
Column: 41540_2022_243_MOESM3_ESM.xlsx-Sheet1-ID
Caption: dedicated to specific tissues and cell-types. Given the information in the Human Protein Atlas37,38, 3**2**  Supplementary Table 2

Genes (1186): AARD ABCG1 ABCG4 ACAD11 ACBD5 ACOT9 ACTL9 ADAM22 ADAMTS13 ADAMTS2 ADCY10 ADGRG1 ADGRG7 ADGRL1 ADGRL2 ADH1B ADIPOR2 ADISSP ADRA1A ADRB1 AFAP1 AFF2 AFMID AGER AGO3 AGTR1 AHDC1 AHI1 AIFM3 AK8 AKAP3 AKAP5 AKAP6 AKNA ALDH16A1 ALG10 ALG11 ALG12 ALK ALPG AMIGO1 AMIGO2 AMIGO3 AMPH ANGPTL1 ANGPTL7 ANKHD1 ANKMY1 ANXA9 AOAH AOC1 AP1G1 AP4E1 AP4M1 AP5B1 AP5M1 AP5S1 APLNR APOBEC2 APOBEC3A APOBEC3F APOE APOL2 APP AQP8 ARFGEF1 ARFGEF2 ARG1 ARHGAP12 ARNT2 ARSA ASB15 ASCL1 ASIC2 ASIC3 ATAD1 ATL1 ATP2B2 ATP2B4 ATP6V0E1 ATP6V0E2 ATP6V1G2 ATP7A ATXN7 AZU1 B3GALT5 B3GAT1 B3GNT7 BACE2 BAIAP3 BCAT2 BCDIN3D BCL11A BDKRB1 BDNF BEAN1 BET1L BIN1 BLMH BLOC1S2 BLVRA BMF BOLA2-SMG1P6 BOLL BPI BPIFA1 BRD9 BSND BTN2A1 BTN3A2 C11orf16 C18orf32 C1QB C1QTNF6 C1orf116 C1orf122 C1orf94 C6orf15 C6orf47 C6orf62 C6orf89 CA4 CA8 CABP5 CABYR CACFD1 CACNA1A CACNA1S CACNA2D3 CACNB4 CACNG2 CACNG3 CADPS2 CALN1 CAMK1 CAMK2A CAMK2B CAMK2D CAMK2G CAMK2N1 CAMK4 CAPN11 CATSPERH CBARP CBR4 CCDC124 CCDC138 CCDC141 CCDC157 CCDC181 CCDC197 CCDC83 CCIN CCL17 CCL3L1 CCNK CCRL2 CD164L2 CD22 CD80 CDC50B CDH10 CDH18 CDH19 CDH7 CDK5RAP1 CDR2L CDSN CELA3B CELF1 CELF4 CELF5 CELSR1 CEMP1 CENPI CENPM CENPN CENPO CENPP CENPQ CEP104 CERS4 CERS6 CFAP91 CHAC1 CHAT CHCHD7 CHRM4 CHRM5 CHRNB1 CHST9 CLDN11 CLDN23 CLDN7 CLEC12A CLEC12B CLEC19A CLEC2B CLEC4F CLGN CLIC6 CLMB CLPS CLSTN3 CLYBL CMKLR2 CMTR1 CNNM1 CNOT3 CNPY4 CNR1 CNST CNTN2 CNTN4 CNTNAP1 CNTNAP2 CNTNAP3 CNTNAP4 COA1 COA6 COL9A1 COL9A3 COLGALT1 COMP COPRS CORO6 COX6A2 COXFA4L2 COXFA4L3 CPE CPLX1 CPNE6 CPOX CR1L CRB1 CRHR2 CRIP1 CRIPT CRLF3 CRYBB3 CSMD2 CST5 CSTPP1 CTTNBP2 CXCL3 CXCR1 CXCR6 CXorf51A CXorf51B CYP27A1 CYP2C8 CYP39A1 CYP3A5 CYP4A11 CYP51A1 CYTH3 DAGLA DAZ2 DAZ4 DCBLD2 DCSTAMP DCT DDX52 DEDD DEDD2 DEFA3 DEFB132 DEGS1 DENND10 DGKD DGKH DGKZ DHRS11 DHRS7 DHX29 DIO3 DIP2C DKKL1 DLAT DLG2 DLG3 DLG4 DLGAP1 DLGAP2 DLGAP3 DLX2 DLX5 DMPK DMRTB1 DMXL1 DNAJC27 DNAJC5B DND1 DNER DOC2A DOC2B DPEP2 DRC10 DRD2 DRD4 DRD5 DSCAML1 DUS1L DYRK3 DZANK1 EAPP EBPL ECSIT EDEM3 EDNRB EEA1 EEF1A2 EEF1AKMT1 EFNB2 EIF2B1 EIF4E EIF4E1B EIF4E3 ELAVL2 ELAVL3 ELAVL4 ELOVL2 ELOVL3 ELOVL6 ELOVL7 ELP5 EMC9 EMG1 EMX2 ENO2 ENTPD8 ENTREP3 EPHA10 EPHA4 EPHA8 EPHB4 ERICH1 ERVFRD-1 ESRP1 ESRP2 EVI2A EVX2 EXOC3L2 FAM135A FAM163A FAM168A FAM171A2 FAM180B FAM222B FAM81A FAM8A1 FAM9A FAR1 FARSB FASTKD5 FAT4 FCN3 FCSK FDXACB1 FFAR1 FGF13 FIBCD1 FIRRM FITM2 FLRT2 FNDC4 FNDC5 FOLR1 FOXE1 FOXL1 FOXP4 FRMD3 FRMD7 FSHB FUT3 FZD2 FZD4 GABBR1 GABBR2 GABRA1 GABRA3 GABRA4 GABRB2 GABRG2 GAD1 GAD2 GADD45G GAL3ST1 GALE GALR2 GAP43 GAREM2 GCDH GCM2 GCNT1 GCNT2 GCNT3 GCSAM GDNF GGA1 GGA2 GGNBP2 GGPS1 GIPC1 GIPC3 GJA3 GJC3 GLA GLIPR1L2 GLIS2 GLRA1 GMDS GNAT3 GNLY GNRHR GOLGA6L10 GOLM2 GOSR1 GPATCH8 GPD2 GPHA2 GPR161 GPR17 GPR26 GPR61 GPR63 GPRC5B GRAMD2B GRIA1 GRIA2 GRIA4 GRID2IP GRIK1 GRIK3 GRIN1 GRIN2A GRIN2B GRIN2C GRIN2D GRIN3A GRIN3B GRINA GRIP1 GRM1 GRM2 GRM3 GRM5 GSDMA GSK3B GSTA2 GSTM5 GSX1 GTF2A1L GUCA1C GYG2 GYS2 HAPSTR1 HAS1 HAS2 HAS3 HBM HCN1 HCN2 HCN3 HCN4 HCRTR1 HDDC3 HDIP1 HGD HID1 HILPDA HINT2 HK2 HLA-DRB5 HLX HMX3 HNRNPAB HOMER1 HOMER3 HOXC13 HPCAL1 HSCB HSD17B12 HSFY1 HSFY2 HSPA12A HSPA1L HTR1D HTR2A HTR2B HTR2C HTRA4 HYAL3 IDH3B IFIT3 IFIT5 IFITM10 IFNA4 IL12B IL13 IL13RA1 IL17RB IL18 IL1RAPL1 IL20RB IL4 IL9 INA INHBE INTS13 IRX5 ITIH3 ITPKC ITPR1 ITPR2 JAKMIP2 JCHAIN KALRN KATNIP KCNA1 KCNA10 KCNA2 KCNA3 KCNA4 KCNB1 KCNB2 KCNC1 KCNE5 KCNF1 KCNG1 KCNG2 KCNG3 KCNG4 KCNH5 KCNJ12 KCNJ16 KCNJ18 KCNJ3 KCNJ4 KCNJ5 KCNJ8 KCNJ9 KCNMB4 KCNQ2 KCNQ3 KCNQ4 KCNQ5 KCNRG KCNS3 KCNV1 KCNV2 KDELR1 KHDRBS2 KIAA0319 KIAA0319L KIF21A KIF24 KIF26B KIRREL1 KIRREL3 KLF17 KLF7 KLHDC7B KLHL24 KNOP1 KRT37 KRTAP19-1 KRTAP19-3 KRTAP19-5 KRTAP8-1 KYAT1 LACC1 LAIR1 LCAT LDB3 LEUTX LGALS9C LGI1 LHFPL3 LILRB3 LMAN2L LMBRD1 LMTK1 LMTK2 LMX1B LONP1 LPIN2 LRIG1 LRP2BP LRRC4B LRRC61 LRRC8A LRRC8B LRRC8C LRRC8D LRRTM2 LRTM1 LSM14A LTK LY86 LYG1 LYSMD2 M1AP MAG MAGED1 MAGI1 MAGI2 MAGI3 MAJIN MAK16 MAMSTR MAP1A MAP2 MAPK12 MAPK1IP1L MARCHF8 MARCHF9 MASP2 MAST1 MBD6 MBLAC1 MBNL2 MBNL3 MCFD2 MCIDAS MEF2C MEPCE MFAP2 MFAP4 MFAP5 MFSD1 MGAT3 MICU1 MIER2 MIER3 MILR1 MLC1 MLPH MLXIP MMP24 MOG MPC1 MRPL17 MRPL53 MRPL54 MRPS33 MS4A12 MS4A7 MT-CO1 MT-ND2 MT-ND5 MT-ND6 MTERF2 MTMR12 MYRIP NAA80 NACA2 NAGPA NANOG NANOGP8 NANOS1 NAP1L5 NAPA NAPB NAT9 NCALD NCAM2 NCAN NDE1 NDP NDUFB6 NDUFS7 NECAB1 NEFH NEFL NEFM NEK5 NELL2 NES NEUROD2 NEUROG2 NFAM1 NFS1 NGFR NIPSNAP1 NKAIN4 NKX1-2 NLGN1 NLGN2 NLGN3 NLGN4X NLRP4 NLRP6 NMBR NMT1 NOAZFP NOC3L NOCT NOL10 NOP14 NOS1 NOS1AP NOTUM NPFFR1 NPL NQO2 NRCAM NRGN NRL NRN1L NRSN2 NRXN1 NRXN2 NRXN3 NSA2 NSF NSG2 NT5DC3 NTF3 NTF4 NTRK1 NTRK2 NTRK3 NTS NTSR1 NUBP1 NUDCD1 NUDT12 NUP35 NUP62CL NUS1 NUTM2B NUTM2F NXPE3 NXPH1 NXPH2 OC90 ODAM OMG OPRD1 OR10G4 OR1B1 OR1D2 OR2AG1 OR3A1 OR4F16 OR4F29 OR4F3 OR5AS1 ORAI1 ORM2 OSBPL8 OTP OTX2 OXA1L OXER1 OXNAD1 P2RY13 PABPC5 PAGE1 PAM16 PARP15 PAX6 PCBP4 PCDH18 PCDH9 PCMTD1 PCNX2 PCYT1A PDCD1 PDCL2 PDE4A PDE4D PDE8A PDXP PDZD4 PDZRN3 PEX5L PGLS PHC3 PHEX PHOSPHO1 PIANP PIERCE2 PIGF PIK3IP1 PIKFYVE PIP4K2C PKIG PKLR PLA2G2E PLA2G2F PLCB1 PLCB4 PLEKHG6 PLIN5 PLK2 PLP1 PLPPR1 PLXNA4 PLXNC1 PMVK PNMA3 PNPLA3 POLR1H PON2 POU2AF1 POU5F2 POU6F1 PPBP PPP1R1B PPP1R1C PPP1R3E PPP1R3G PPP1R9A PPP3CA PPP3CB PPT1 PRB2 PRKACB PRKAR2B PRKCE PRKCG PRKRA PRPSAP1 PRR13 PRR20A PRR20B PRR20C PRR20D PRR20E PRR30 PRR32 PRR7 PRRT1 PSD PSD3 PSG11 PSG4 PSKH1 PSORS1C1 PSRC1 PTAFR PTGER2 PTK7 PTP4A2 PTPN5 PTPRE PTTG2 PUDP QKI QTRT2 RAB23 RAB5IF RAD54L RAI2 RAPGEF4 RAPGEF5 RASA2 RASGRP3 RBFOX1 RBFOX2 RBM22 RBM24 RBM42 RBM46 RBM47 RBMX2 RBPMS RBPMS2 RCC1L RDH5 REDIC1 RERE RETREG1 RGS1 RGS8 RHBDL2 RHCG RHOXF1 RHOXF2 RIOX2 RLN3 RMC1 RNASE12 RNASE2 RNF126 RNF138 RNF32 RNF44 ROPN1L ROR2 RPF2 RPH3A RPS6 RPS6KA6 RRP15 RSKR RTL4 RUMY4 RUNDC3A RXFP1 RXFP3 RXYLT1 RYK RYR1 S100A5 S1PR2 S1PR3 S1PR4 SAG SAMD11 SASS6 SCAMP2 SCGB2A2 SCGN SCN1B SCN2A SCN4A SCOC SCRG1 SEC11C SECISBP2 SELENOV SEMA4B SEMA4C SEPTIN10 SERF2 SEZ6L2 SGMS2 SHISA4 SIGIRR SIGMAR1 SIRPB1 SIX1 SIX2 SIX4 SKA1 SKA2 SLAMF8 SLC10A2 SLC10A4 SLC12A9 SLC14A1 SLC14A2 SLC16A2 SLC16A9 SLC19A1 SLC19A2 SLC1A2 SLC22A1 SLC22A14 SLC22A2 SLC25A27 SLC25A36 SLC25A51 SLC26A5 SLC30A4 SLC30A6 SLC34A3 SLC36A1 SLC38A11 SLC38A4 SLC38A6 SLC45A1 SLC48A1 SLC4A10 SLC51A SLC66A2 SLC6A13 SLC6A15 SLC9A7 SLC9C1 SMAP1 SMAP2 SMCO1 SMDT1 SMIM5 SMR3A SNAP23 SNAP25 SNAP29 SNRPC SNTB2 SNX19 SNX30 SOBP SORCS1 SORT1 SOX14 SOX15 SOX4 SPARCL1 SPAST SPATA31A7 SPATA33 SPATA6 SPC25 SPDEF SPDYC SPMIP9 SPNS3 SPRYD7 SPTBN4 SSTR1 SSTR2 ST3GAL1 STC2 STEAP1B STRBP STX16 STX1A STX1B STX2 STX4 STXBP1 STXBP5 STXBP5L STXBP6 SV2B SV2C SYN2 SYN3 SYNCRIP SYNGAP1 SYNGR4 SYT1 SYT13 SYT3 SYT4 SYT5 SYT7 SYT9 SYTL3 SYTL5 TAAR9 TAC3 TAMALIN TANC1 TARBP1 TASP1 TBCE TBPL2 TBR1 TBX15 TBX18 TBX3 TBX6 TCIRG1 TEAD3 TEDC1 TEF TEX13B TFF2 TFG TIAL1 TIE1 TIGAR TIGD5 TIMM10 TIMM29 TIMM9 TMBIM1 TMBIM4 TMC4 TMC5 TMC6 TMCO5A TMED8 TMEM101 TMEM106B TMEM134 TMEM182 TMEM183A TMEM205 TMEM39B TMEM45B TMEM50A TMEM91 TMEM92 TMTC3 TMX4 TNFRSF8 TNK1 TNNI3 TOX2 TP53I11 TP53I3 TPBG TPPP TPRX1 TRAK2 TREX2 TRH TRPC1 TRPC3 TRPC4 TRPC5 TRPM5 TRPM8 TRPV1 TRPV2 TRPV3 TSPAN12 TSPAN8 TSPOAP1 TSPYL6 TST TTBK1 TTLL6 TXNDC2 UBE3D UBP1 UCN2 UNC13B UNC13D UPK1A UPK1B UPK3B UPRT UQCC1 UROS USE1 USP12 USP46 UTP4 VAC14 VAMP2 VAMP8 VARS1 VAT1L VCF1 VENTX VHLL VNN2 VPREB1 VPREB3 VPS37C VWA1 WAC WDR20 WFDC3 WLS WNT2 WNT3 WNT3A WNT5A WNT7A XK YIF1A YKT6 YME1L1 YTHDF1 ZAR1 ZBED3 ZBED8L ZBTB32 ZC3H10 ZCCHC14 ZCCHC9 ZDHHC22 ZDHHC23 ZDHHC4 ZMAT4 ZNF174 ZNF208 ZNF226 ZNF233 ZNF282 ZNF333 ZNF346 ZNF385C ZNF430 ZNF441 ZNF488 ZNF556 ZNF608 ZNF683 ZNF710 ZNF740 ZNF836 ZNRF3 ZP2 ZSCAN31 ZSWIM8 ZYX
Column: 41540_2022_243_MOESM3_ESM.xlsx-Sheet1-Gene
Caption: dedicated to specific tissues and cell-types. Given the information in the Human Protein Atlas37,38, 3**2**  Supplementary Table 2

Genes (1126): AARD ABCG1 ABCG4 ACAD11 ACBD5 ACOT9 ACTL9 ADAM22 ADCY10 ADGRG1 ADGRG7 ADGRL1 ADGRL2 ADH1B ADIPOR2 ADISSP ADRA1A ADRB1 AFAP1 AFF2 AFMID AGER AGO3 AGTR1 AHDC1 AHI1 AIFM3 AK8 AKAP3 AKAP5 AKAP6 AKNA ALDH16A1 ALG10 ALG11 ALG12 ALK ALPG AMIGO1 AMIGO2 AMIGO3 AMPH ANGPTL1 ANGPTL7 ANKHD1 ANKMY1 ANXA9 AOAH AOC1 AP1G1 AP4E1 AP4M1 AP5B1 AP5M1 AP5S1 APLNR APOBEC2 APOBEC3A APOBEC3F APOE APOL2 APP AQP8 ARFGEF1 ARFGEF2 ARG1 ARHGAP12 ARNT2 ARSA ASB15 ASCL1 ASIC2 ASIC3 ATL1 ATP2B2 ATP2B4 ATP6V0E1 ATP6V0E2 ATP7A ATXN7 B3GALT5 B3GAT1 B3GNT7 BACE2 BAIAP3 BCAT2 BCDIN3D BCL11A BDKRB1 BDNF BEAN1 BET1L BIN1 BLMH BLOC1S2 BLVRA BMF BOLL BPI BPIFA1 BRD9 BSND BTN2A1 BTN3A2 C11orf16 C18orf32 C1QB C1QTNF6 C1orf116 C1orf122 C1orf94 C6orf15 C6orf47 C6orf62 C6orf89 CA4 CA8 CABP5 CABYR CACNA1A CACNA1S CACNA2D3 CACNB4 CACNG2 CACNG3 CADPS2 CALN1 CAMK1 CAMK2A CAMK2B CAMK2D CAMK2G CAMK2N1 CAMK4 CAPN11 CATSPERH CBARP CBR4 CCDC124 CCDC138 CCDC141 CCDC157 CCDC181 CCDC197 CCDC83 CCIN CCL17 CCNK CCRL2 CD164L2 CD22 CD80 CDC50B CDH10 CDH18 CDH19 CDH7 CDK5RAP1 CDR2L CELA3B CELF1 CELF4 CELF5 CELSR1 CEMP1 CENPI CENPM CENPN CENPO CENPP CENPQ CEP104 CERS4 CERS6 CFAP91 CHAC1 CHAT CHCHD7 CHRM4 CHRM5 CHRNB1 CHST9 CLDN11 CLDN23 CLDN7 CLEC12A CLEC12B CLEC2B CLEC4F CLGN CLIC6 CLMB CLPS CLSTN3 CLYBL CMTR1 CNNM1 CNOT3 CNPY4 CNR1 CNST CNTN2 CNTN4 CNTNAP1 CNTNAP2 CNTNAP3 CNTNAP4 COA1 COA6 COL9A1 COL9A3 COLGALT1 COMP COPRS CORO6 COX6A2 COXFA4L2 COXFA4L3 CPE CPLX1 CPNE6 CPOX CR1L CRB1 CRHR2 CRIP1 CRIPT CRLF3 CRYBB3 CSMD2 CST5 CSTPP1 CTTNBP2 CXCL3 CXCR1 CXCR6 CXorf51A CXorf51B CYP27A1 CYP2C8 CYP39A1 CYP3A5 CYP4A11 CYP51A1 CYTH3 DAGLA DAZ2 DAZ4 DCBLD2 DCSTAMP DCT DEDD DEDD2 DEFA3 DEFB132 DEGS1 DENND10 DGKH DGKZ DHRS7 DHX29 DIO3 DIP2C DKKL1 DLAT DLG2 DLG3 DLG4 DLGAP1 DLGAP2 DLGAP3 DLX2 DLX5 DMPK DMRTB1 DMXL1 DNAJC27 DNAJC5B DND1 DNER DOC2A DPEP2 DRC10 DRD2 DRD5 DSCAML1 DUS1L DYRK3 DZANK1 EAPP EBPL ECSIT EDEM3 EDNRB EEA1 EEF1A2 EEF1AKMT1 EFNB2 EIF2B1 EIF4E EIF4E1B EIF4E3 ELAVL2 ELAVL3 ELAVL4 ELOVL2 ELOVL3 ELOVL6 ELOVL7 ELP5 EMC9 EMG1 EMX2 ENO2 ENTPD8 ENTREP3 EPHA10 EPHA4 EPHA8 EPHB4 ERICH1 ERVFRD-1 ESRP1 ESRP2 EVI2A EVX2 FAM135A FAM163A FAM168A FAM171A2 FAM180B FAM222B FAM81A FAM8A1 FAM9A FAR1 FARSB FASTKD5 FAT4 FCN3 FCSK FDXACB1 FFAR1 FGF13 FIBCD1 FIRRM FITM2 FLRT2 FNDC4 FNDC5 FOLR1 FOXE1 FOXL1 FOXP4 FRMD3 FRMD7 FSHB FUT3 FZD2 FZD4 GABBR2 GABRA1 GABRA3 GABRA4 GABRB2 GABRG2 GAD1 GAD2 GADD45G GAL3ST1 GALE GALR2 GAP43 GAREM2 GCDH GCM2 GCNT1 GCNT2 GCNT3 GCSAM GDNF GGA1 GGA2 GGPS1 GIPC1 GIPC3 GJA3 GJC3 GLA GLIPR1L2 GLIS2 GLRA1 GMDS GNAT3 GNLY GNRHR GOLM2 GOSR1 GPATCH8 GPD2 GPHA2 GPR161 GPR17 GPR26 GPR61 GPR63 GPRC5B GRAMD2B GRIA1 GRIA2 GRIA4 GRID2IP GRIK1 GRIK3 GRIN1 GRIN2A GRIN2C GRIN2D GRIN3A GRIN3B GRINA GRIP1 GRM1 GRM2 GRM3 GRM5 GSDMA GSK3B GSTA2 GSTM5 GSX1 GTF2A1L GUCA1C GYG2 GYS2 HAPSTR1 HAS1 HAS2 HAS3 HBM HCN1 HCN2 HCN4 HCRTR1 HDDC3 HDIP1 HGD HID1 HILPDA HINT2 HK2 HLA-DRB5 HLX HMX3 HNRNPAB HOMER1 HOMER3 HOXC13 HPCAL1 HSCB HSD17B12 HSFY1 HSFY2 HSPA12A HSPA1L HTR1D HTR2A HTR2B HTR2C HTRA4 HYAL3 ID1 IDH3B IFIT3 IFIT5 IFITM10 IFNA4 IL12B IL13 IL13RA1 IL17RB IL18 IL1RAPL1 IL20RB IL4 IL9 INA INHBE INTS13 IRX5 ITIH3 ITPKC ITPR1 ITPR2 JAKMIP2 JCHAIN KALRN KATNIP KCNA1 KCNA10 KCNA2 KCNA3 KCNA4 KCNB1 KCNB2 KCNC1 KCNE5 KCNF1 KCNG1 KCNG2 KCNG3 KCNG4 KCNH5 KCNJ12 KCNJ16 KCNJ3 KCNJ4 KCNJ5 KCNJ8 KCNJ9 KCNMB4 KCNQ2 KCNQ3 KCNQ4 KCNQ5 KCNRG KCNS3 KCNV1 KCNV2 KDELR1 KHDRBS2 KIAA0319 KIAA0319L KIF21A KIF24 KIF26B KIRREL1 KIRREL3 KLF17 KLF7 KLHDC7B KLHL24 KNOP1 KRT37 KRTAP19-1 KRTAP19-3 KRTAP19-5 KRTAP8-1 KYAT1 LACC1 LCAT LDB3 LEUTX LGALS9C LGI1 LHFPL3 LILRB3 LMAN2L LMBRD1 LMTK1 LMTK2 LMX1B LONP1 LPIN2 LRIG1 LRP2BP LRRC4B LRRC61 LRRC8A LRRC8B LRRC8C LRRC8D LRRTM2 LRTM1 LTK LY86 LYG1 LYSMD2 M1AP MAG MAGED1 MAGI1 MAGI2 MAGI3 MAJIN MAK16 MAMSTR MAP1A MAP2 MAPK12 MAPK1IP1L MARCHF8 MARCHF9 MASP2 MAST1 MBD6 MBLAC1 MBNL2 MBNL3 MCFD2 MCIDAS MEF2C MEPCE MFAP2 MFAP4 MFAP5 MFSD1 MGAT3 MICU1 MIER2 MIER3 MLC1 MLPH MMP24 MOG MPC1 MRPL17 MRPL53 MRPL54 MRPS33 MS4A12 MS4A7 MTERF2 MTMR12 MYRIP NAA80 NACA2 NAGPA NANOG NANOGP8 NANOS1 NAP1L5 NAPA NAPB NAT9 NCALD NCAM2 NCAN NDP NDUFB6 NDUFS7 NECAB1 NEFH NEFM NEK5 NELL2 NES NEUROD2 NEUROG2 NFAM1 NFS1 NGFR NIPSNAP1 NKAIN4 NKX1-2 NLGN1 NLGN3 NLGN4X NLRP4 NLRP6 NMBR NMT1 NOAZFP NOC3L NOCT NOL10 NOP14 NOS1 NOS1AP NOTUM NPFFR1 NPL NQO2 NRCAM NRGN NRN1L NRSN2 NRXN1 NRXN2 NRXN3 NSA2 NSG2 NT5DC3 NTF3 NTF4 NTRK1 NTRK2 NTRK3 NTS NTSR1 NUBP1 NUDCD1 NUDT12 NUP35 NUP62CL NUS1 NUTM2B NUTM2F NXPE3 NXPH1 NXPH2 OC90 ODAM OMG OPRD1 OR10G4 OR1D2 OR3A1 OR4F3 OR5AS1 ORM2 OSBPL8 OTP OTX2 OXA1L OXER1 OXNAD1 P2RY13 PABPC5 PAGE1 PARP15 PAX6 PCBP4 PCDH18 PCDH9 PCMTD1 PCNX2 PCYT1A PDCL2 PDE4A PDE4D PDE8A PDXP PDZD4 PDZRN3 PEX5L PGLS PHC3 PHEX PHOSPHO1 PIANP PIGF PIK3IP1 PIKFYVE PIP4K2C PKIG PKLR PLA2G2E PLA2G2F PLCB1 PLCB4 PLEKHG6 PLIN5 PLK2 PLP1 PLXNA4 PLXNC1 PMVK PNMA3 PNPLA3 PON2 POU2AF1 POU5F2 POU6F1 PPBP PPP1R1B PPP1R1C PPP1R3E PPP1R3G PPP1R9A PPP3CA PPP3CB PPT1 PRB2 PRKACB PRKCE PRKCG PRKRA PRPSAP1 PRR13 PRR20A PRR20B PRR20C PRR20D PRR20E PRR30 PRR32 PRR7 PRRT1 PSD PSD3 PSG11 PSG4 PSKH1 PSORS1C1 PSRC1 PTAFR PTGER2 PTK7 PTP4A2 PTPN5 PTPRE PTTG2 PUDP QKI QTRT2 RAB23 RAB5IF RAD54L RAI2 RAPGEF4 RAPGEF5 RASA2 RASGRP3 RBFOX1 RBFOX2 RBM22 RBM24 RBM42 RBM46 RBM47 RBMX2 RBPMS RBPMS2 RDH5 REDIC1 RERE RETREG1 RGS1 RGS8 RHBDL2 RHCG RHOXF1 RHOXF2 RIOX2 RLN3 RMC1 RNASE12 RNASE2 RNF126 RNF138 RNF32 RNF44 ROPN1L ROR2 RPF2 RPH3A RPS6 RPS6KA6 RRP15 RSKR RTL4 RUMY4 RUNDC3A RXFP1 RXYLT1 RYK RYR1 S100A5 S1PR3 S1PR4 SAG SAMD11 SASS6 SCAMP2 SCGB2A2 SCGN SCN1B SCN2A SCN4A SCOC SCRG1 SEC11C SECISBP2 SELENOV SEMA4B SEMA4C SEPTIN10 SERF2 SEZ6L2 SGMS2 SHISA4 SIGIRR SIGMAR1 SIRPB1 SIX1 SIX2 SIX4 SKA1 SKA2 SLAMF8 SLC10A2 SLC10A4 SLC12A9 SLC14A1 SLC14A2 SLC16A2 SLC16A9 SLC19A1 SLC19A2 SLC1A2 SLC22A1 SLC22A14 SLC22A2 SLC25A27 SLC25A36 SLC25A51 SLC26A5 SLC30A4 SLC30A6 SLC34A3 SLC36A1 SLC38A11 SLC38A4 SLC38A6 SLC45A1 SLC48A1 SLC4A10 SLC51A SLC66A2 SLC6A13 SLC6A15 SLC9A7 SMAP1 SMAP2 SMCO1 SMIM5 SMR3A SNAP23 SNAP25 SNAP29 SNRPC SNX19 SNX30 SOBP SORCS1 SORT1 SOX14 SOX15 SOX4 SPARCL1 SPAST SPATA33 SPATA6 SPC25 SPDEF SPDYC SPMIP9 SPNS3 SPRYD7 SPTBN4 SSTR1 SSTR2 ST3GAL1 STC2 STEAP1B STRBP STX16 STX1A STX1B STX2 STX4 STXBP1 STXBP5 STXBP5L STXBP6 SV2B SV2C SYN2 SYN3 SYNCRIP SYNGAP1 SYNGR4 SYT1 SYT13 SYT3 SYT4 SYT5 SYT7 SYT9 SYTL3 SYTL5 TAAR9 TAC3 TAMALIN TANC1 TARBP1 TASP1 TBPL2 TBR1 TBX15 TBX18 TBX3 TBX6 TCIRG1 TEAD3 TEDC1 TEF TEX13B TFF2 TFG TIAL1 TIE1 TIGAR TIGD5 TIMM10 TIMM29 TIMM9 TMBIM1 TMBIM4 TMC4 TMC5 TMC6 TMCO5A TMED8 TMEM101 TMEM106B TMEM134 TMEM182 TMEM183A TMEM205 TMEM39B TMEM45B TMEM50A TMEM91 TMEM92 TMTC3 TMX4 TNFRSF8 TNK1 TNNI3 TOX2 TP53I11 TP53I3 TPPP TPRX1 TRAK2 TREX2 TRH TRPC1 TRPC3 TRPC4 TRPC5 TRPM5 TRPM8 TRPV1 TRPV2 TRPV3 TSPAN12 TSPAN8 TSPOAP1 TSPYL6 TST TTBK1 TTLL6 TXNDC2 UBE3D UBP1 UCN2 UNC13B UNC13D UPK1A UPK1B UPRT UQCC1 UROS USE1 USP12 USP46 VAC14 VAMP2 VAMP8 VARS1 VAT1L VCF1 VENTX VHLL VNN2 VPREB1 VPREB3 VPS37C VWA1 WAC WDR20 WFDC3 WLS WNT2 WNT3A WNT5A WNT7A XK YIF1A YKT6 YME1L1 YTHDF1 ZAR1 ZBED3 ZBED8L ZBTB32 ZC3H10 ZCCHC14 ZCCHC9 ZDHHC22 ZDHHC23 ZDHHC4 ZMAT4 ZNF174 ZNF208 ZNF226 ZNF233 ZNF282 ZNF333 ZNF346 ZNF385C ZNF430 ZNF441 ZNF556 ZNF608 ZNF683 ZNF710 ZNF740 ZNF836 ZNRF3 ZSCAN31 ZSWIM8 ZYX
Column: 41540_2022_243_MOESM4_ESM.xlsx-Sheet1-Unnamed_1; 41540_2022_243_MOESM4_ESM.xlsx-Sheet1-Unnamed_7; 41540_2022_243_MOESM4_ESM.xlsx-Sheet1-Unnamed_14; 41540_2022_243_MOESM4_ESM.xlsx-Sheet1-Unnamed_21; 41540_2022_243_MOESM4_ESM.xlsx-Sheet1-Unnamed_28; and 11 more
Caption: sets of prenatal and postnatal developmental stages. Prenatal stage includes: 0–12 post-conception weeks (pcw), 1**3**  Supplementary Table 3

Paper: PMC9448731 (part 1 of 2)
